Gene lists read by software from the paper's tables and supplementary files (Rummagene). Names were converted to human gene symbols, whatever the organism studied; row order is not kept.

Genes (451): AAMDC, ABR, ACOT7, ACP1, ACSL3, ACTBL2, ACTC1, ACTN1, ACTN2, ACTN4, ADM, ADPRH, ADPRS, AGAP3, AGO2, AGRN, AHNAK, AHSG, AIMP1, AK2, AKAP12, AKAP8, AKAP9, AKR1B1, ALB, ALCAM, ALDOA, ALDOC, AMPD2, ANXA2, AP2B1, API5, APLP2, APOB, APP, ARCN1, ARHGDIA, ASL, ASPH, ASPSCR1, ATOX1, B2M, BAG3, BAG5, BASP1, BCAM, BCAR1, BGN, BLOC1S2, BMS1, C1R, C1RL, C1S, C3, CALD1, CALU, CAPG, CAPZA1, CAPZA2, CAPZB, CASP12, CAST, CBX3, CCDC22, CCN1, CCN2, CD44, CD59, CDH6, CFB, CFH, CFL1, CLEC11A, CLIC1, CLIC4, CLU, CMPK1, CNBP, CNDP2, CNN2, CNOT1, CNP, COL11A1, COL12A1, COL1A1, COL1A2, COL3A1, COL4A1, COL4A2, COL4A3, COL5A1, COL5A2, COL6A1, COL6A2, COL6A3, COPA, COPE, COPG1, CORO1A, CORO1C, CPS1, CRIP2, CSRP1, CSRP2, CST3, CTBS, CTSB, CTSC, CTSL, CTSZ, CXCL8, CZIB, DCN, DDAH2, DIDO1, DLAT, DPYSL3, DSTN, ECHS1, ECM1, EEF1A1, EEF2, EFEMP1, EGF, EGFR, EHD2, EIF3E, ELP2, EML1, EML2, ENO1, ENO2, ENO3, ERH, ESD, F10, F12, F13A1, FABP5, FAM120A, FAU, FBLN1, FGA, FKBP10, FKBP1A, FLNA, FLNB, FLNC, FN1, FSCN1, FSTL1, FSTL3, GALNT2, GANAB, GAPDH, GDF15, GLRX, GLUD1, GNS, GPC1, GPI, GSN, GSTP1, H1-5, HDGF, HDLBP, HEXB, HGH1, HGS, HLA-A, HMGA1, HMGB1, HMGB2, HNRNPA1, HNRNPA2B1, HNRNPC, HNRNPD, HNRNPDL, HNRNPH1, HNRNPK, HSD17B10, HSD17B12, HSD17B4, HSP90AA1, HSP90AB1, HSPA5, HSPA8, HSPA9, HSPD1, HSPE1, HSPG2, HSPH1, ICAM1, IGF2, IGFBP2, IGFBP3, IGFBP4, IGFBP6, IGFBP7, ILF2, ILF3, IMPA2, IQGAP1, IRGQ, IRS2, ITGA5, ITGAV, ITIH1, ITIH2, KGD4, KIAA0930, KIF23, KPNB1, KRT2, KRT9, LAMA4, LAMB1, LAMC1, LASP1, LDHA, LDHB, LETM1, LGALS1, LGALS3BP, LLGL2, LMNA, LMNB1, LMNB2, LMO7, LPP, LRP1, LRRC59, LSM3, LTBP1, LTBP2, LTBP4, LTF, LUM, MAP3K21, MAP3K3, MAPK1, MAPRE1, MAZ, MDH1, MDH2, MFN2, MIF, MMP1, MMP2, MRC2, MRPL37, MRPL43, MRPL53, MSN, MT2A, MXRA8, MYDGF, MYH9, MYL6, MYLK, NACA, NAP1L4, NECAP2, NEDD8, NID1, NID2, NKRF, NME2, NPM1, NUCB1, NUCKS1, NUCLEOLIN, NUDC, NUDCD2, NUTF2, OSBPL11, OTUB1, P4HB, PA2G4, PADI1, PARP4, PCBP1, PCBP2, PCK2, PCMT1, PCNA, PCOLCE, PDCD5, PDIA3, PDLIM1, PDLIM2, PDLIM5, PDLIM7, PDXK, PEBP1, PFAS, PFN1, PGAM1, PGD, PGK1, PGLS, PHB1, PHPT1, PIK3C2A, PIN1, PITPNB, PITRM1, PKLR, PKM, PLAU, PLAUR, PLEC, PLOD1, PLOD3, POLR1C, POSTN, PPAT, PPIA, PRDX1, PRDX2, PRDX5, PRDX6, PRKCG, PRKCI, PRKCSH, PROCR, PSAP, PSMA5, PSME2, PTK7, PTMS, PTPN11, PTPRK, PTX3, PVR, PXDN, QPRT, QSOX1, RABEPK, RAN, RANBP1, RAP1GAP2, RARRES1, RARRES2, RBM8A, RBMX, RBP4, RDX, REXO2, RNASE4, RNF213, RPL12, RPL31, RPL4, RPL5, RPS28, RPS6, RPSA, RRBP1, RRS1, S100A11, S100A4, SDC4, SEC22B, SEMA7A, SERPINB6, SERPINE1, SERPINF1, SERPING1, SF3A1, SFN, SGTA, SH3BGRL3, SH3GL1, SHROOM3, SIPA1, SMC1A, SMC2, SND1, SNRNP40, SNRPD3, SNX12, SOD1, SOD3, SPARC, SPTBN1, SRP9, SRSF1, SSBP1, STARD9, STC1, STC2, STMN1, STMN2, STOM, SUMF2, SYNCRIP, TACC1, TAGLN, TAGLN2, TALDO1, TATDN1, TBCA, TCOF1, TCP1, TGFBI, THBS1, TIMP1, TIMP2, TKT, TLN1, TMOD3, TMSB4X, TNFAIP2, TPI1, TPM1, TPM2, TPM3, TPM4, TPR, TRIM28, TUBA1A, TUBB3, TWSG1, TXLNA, TXNDC17, UBE2I, UBE2V2, UCHL1, USP54, VASN, VASP, VCAM1, VCAN, VCL, VCP, VDAC1, VIM, VPS18, VTA1, VWA5A, WARS1, WDR1, WNK1, XPO5, YWHAB, YWHAE, YWHAG, YWHAQ, YWHAZ, ZYX
Column: aging-17-206224-s002.xlsx-Protein_candidates-Unnamed_5

Genes (50): AGRN, ALCAM, ALDOA, B3GALT4, C1R, C1S, CALD1, CALU, CD59, CPT1C, CSRP1, CSRP2, CXCL8, DCN, ECM1, FN1, GDF15, ICAM1, IGFBP2, IGFBP4, IGFBP6, LAMB1, LAMC1, LDHA, LRP1, LTBP1, LTBP2, LTBP4, MIF, MSH2, NID1, NID2, NME2, P4HB, PLAUR, POSTN, PPP1R3A, PVR, QSOX1, SDC4, SERPINF1, SMC2, TIMP1, TIMP2, TKT, TPM2, TPM3, TYRP1, VCAN, ZYX
Column: aging-17-206224-s002.xlsx-Overlap_genes-Gene_ID

Genes (51): ABCD2, AGRN, ALCAM, ALDOA, B3GALT4, C1R, C1S, CALD1, CALU, CD59, CPT1C, CSRP1, CSRP2, CXCL8, DCN, ECM1, FN1, GDF15, ICAM1, IGFBP2, IGFBP4, IGFBP6, LAMB1, LAMC1, LDHA, LRP1, LTBP1, LTBP2, LTBP4, MIF, MSH2, NID1, NID2, NME2, P4HB, PLAUR, POSTN, PPP1R3A, PVR, QSOX1, SDC4, SERPINF1, SMC2, TIMP1, TIMP2, TKT, TPM2, TPM3, TYRP1, VCAN, ZYX
Column: aging-17-206224-s002.xlsx-Overlap_genes-Gene_ID_1

Paper: PMC11984429
